Gene lists read by software from the paper's tables and supplementary files (Rummagene). Names were converted to human gene symbols, whatever the organism studied; row order is not kept.

Genes (9): LRBA, MMAA, MTTP, SRD5A3, SGCB, IDUA, FGB, PKD2, UCK2
Column: MGG3-12-e2507.nxml-TABLE_2-Gene

Paper: PMC11318027
